Source: Rummagene, which extracts columns of genes from supplementary tables. Genes are given as human symbols even where the study used another organism, and not in the table's order.

Genes (22): ANK2 ANK3 ARID1A CACNA1C CHD8 CUL3 EN2 HDAC4 KCNJ11 KMT2C MYT1L NIPBL NRXN1 POGZ RAI1 RELN SCN1A SHANK2 SHANK3 TBL1XR1 TSC1 TSC2
Column: ijms-26-09672.nxml-Table_1-Gene_ID

Genes (13): ABCC8 CNTNAP2 CRADD DHCR7 MCPH1 NSUN2 SCN7A STIL SYNE1 TPH2 TRAPPC9 VPS13B WFS1
Column: ijms-26-09672.nxml-Table_3-Gene_ID

Genes (5): ABCC8 CUL3 MCPH1 TSC2 VPS13B
Column: ijms-26-09672.nxml-Table_5-Gene

Paper: PMC12524437
